Paper: PMC12614360
Source: Rummagene, which extracts columns of genes from supplementary tables. Genes are given as human symbols even where the study used another organism, and not in the table's order.

Column: tjb-49-05-534.nxml-Table_3-Study
Genes (6): RPS13, RPS23, RPS28, RPS15, RPS27, RPS17
